Paper: PMC9845341
Gene lists read by software from the paper's tables and supplementary files (Rummagene). Names were converted to human gene symbols, whatever the organism studied; row order is not kept.

Column: 41467_2023_35996_MOESM5_ESM.xlsx-Sheet1-Gene1
Caption: Supplementary_Data_2
Genes (37): ABHD12, ABTB3, ACSS2, ATAD5, ATR, CCDC146, CLPSL1, CPNE1, CSE1L, CSNK2A1, CTDSPL, CTNNBL1, IL33R, ITCH, LPP, MACROD2, MB21D2, MRPS22, NINL, PAK5, PCDH11X, PDE4D, PHF20, PLEKHO1, RNASE10, SETD3, SLC24A3, SLC6A12, SPATA16, SRC, SUMF1, SVIL, TASP1, TBC1D20, TOX2, TRIO, WDR82

Column: 41467_2023_35996_MOESM5_ESM.xlsx-Sheet1-Gene2
Caption: Supplementary_Data_2
Genes (38): ABHD12, ATP13A5, BLCAP, CA14, CCDC85C, CHURC1-FNTB, CTNNBL1, DEPDC1B, DHX35, DLGAP4, ELMO2, FBXL7, IL18R1, ITGB1, KCNB1, KCNMB2, LHFPL5, LRRFIP2, MMP24OS, MROH8, NAALADL2, NCOA3, OSTN, PBRM1, PCSK2, PHF20, PTPN1, PTPRT, RASA4, SLC22A14, SPATA16, STAU1, SVOP, TLK2, TMPRSS6, VSTM2L, XKRX, ZMYND8
